Gene lists read by software from the paper's tables and supplementary files (Rummagene). Names were converted to human gene symbols, whatever the organism studied; row order is not kept.

Genes (9): ADH1A ADH1C CA12 CHP2 HMGCS2 MS4A12 PLA2G10 PTPRO TPI1
Column: ol-18-02-1388.nxml--Gene_symbol
Caption: of each of these genes was significantly different between the recurrence and non-recurrence groups (**Table II**)  The differental expression of 10 genes for prediction of tumor recurrenceADH1AADH1CCA12CHP2HMGCS2SNAR-A1TPI1MS4A12PLA2G10PTPRO

Paper: PMC6607086
